Source: Rummagene, which extracts columns of genes from supplementary tables. Genes are given as human symbols even where the study used another organism, and not in the table's order.

Genes (5): C2, C3, C4A, C5, C6
Column: main.nxml-Table_III-CEAP_clinical_class

Paper: PMC11523452
